Gene lists read by software from the paper's tables and supplementary files (Rummagene). Names were converted to human gene symbols, whatever the organism studied; row order is not kept.

Genes (67): MAPK11, CDK5R1, EGFR, RET, CCND3, ATM, PIK3CG, ABL1, MTOR, CREBBP, MAP2K1, CCNT1, PIK3CD, PLK3, NTRK2, HDAC1, MAP2K2, JAK2, PRKDC, CCNB1, CCNH, ROCK1, CCND1, MET, PDGFRB, AURKA, AURKB, SIRT1, SRC, JAK1, FGFR1, FLT4, PSEN1, CDK4, GSK3B, ATR, AKT3, CDK2, CDK6, AKT2, GSK3A, CDK7, AURKC, SGK1, PIK3C2B, CCNA2, JAK3, PIK3CA, FLT3, CDK3, AKT1, TP53, HDAC3, TUBA4A, KIT, CDK9, TOP1, MDM2, TYK2, CCNE1, KDR, MAPK9, MAPK14, CDK1, MNAT1, PIK3CB, TEK
Column: 41598_2018_37491_MOESM7_ESM.xlsx-survival-targets_of_inhibitors_5µM
Caption: the z-scores obtained in our screen (Table S2) to yield hybrid gene-Δz-score lists (Table **S6**)  Table S6

Genes (61): CDK6, PDGFRA, BCL2L10, EGFR, FGFR2, CDK4, CDK7, PDGFRB, CDK1, RET, TUBA4A, CDK3, BCL2L1, PIK3CB, PIK3CG, ROCK2, KIT, CDK5R1, JAK1, FGFR1, AURKC, SGK1, FLT3, IGF1R, FLT4, CDK9, CCND3, PIK3CA, HDAC9, PRKDC, LYN, PIK3CD, CCNH, BCL2, CDK2, PIK3C2B, MTOR, AURKA, SRC, FLT1, CCNB1, PLK3, LCK, MNAT1, KDR, HDAC3, HDAC1, NTRK2, ROCK1, CCNT1, FGFR3, CCNA2, JAK2, GSK3B, CCND1, TOP1, CCNE1, FGFR4, JAK3, AURKB, BCL2L2
Column: 41598_2018_37491_MOESM7_ESM.xlsx-apoptosis-targets_of_inhibitors_5µM
Caption: the z-scores obtained in our screen (Table S2) to yield hybrid gene-Δz-score lists (Table **S6**)  Table S6

Genes (78): TYK2, CSK, MAP2K1, MAPK14, MAPK9, RET, SGK1, PIK3CA, PLK3, CCNE1, CCNB1, SIRT1, PIK3CD, FLT3, JAK3, KDR, EHMT2, TP53, GSK3B, CCND3, TUBA4A, HDAC9, ABL1, ROCK2, ACVR1B, PIK3C2B, HDAC3, PDGFRA, ACVR1C, FGFR1, CDK9, ROCK1, MTOR, HCK, AURKB, GSK3A, PDGFRB, CDK5R1, FYN, CSF1R, PSMC5, PIK3CB, NTRK2, BLK, CCNH, CCND1, YES1, CDK3, HDAC4, KIT, HDAC6, HDAC1, MET, CDK4, JAK2, FGR, EGFR, EPHA2, LCK, PRKDC, MNAT1, LYN, TOP1, CDK1, TEK, CCNT1, SRC, AURKA, TGFBR1, PIK3CG, MAP2K2, CCNA2, CDK2, PSEN1, CDK6, AURKC, JAK1, CDK7
Column: 41598_2018_37491_MOESM7_ESM.xlsx-G1-targets_of_inhibitors_5µM
Caption: the z-scores obtained in our screen (Table S2) to yield hybrid gene-Δz-score lists (Table **S6**)  Table S6

Genes (79): CSK, BMPR1A, LOX, PIK3CA, AURKB, CDK3, POLA1, JAK3, POLD1, FYN, AURKC, AURKA, EPHA2, ACVR1B, ROCK2, MCL1, JAK1, BCL2, MAP2K2, GSK3B, ACVR1C, FGFR2, ABL1, EGFR, PIK3CG, FGFR3, FLT4, PRKDC, KDR, BCL2L1, PSEN1, CDK2, YES1, TOP1, PDGFRB, PDGFRA, BCL2L2, CCNA2, TP53, FGR, MAPK14, JAK2, CDK1, BLK, CCNB1, CDK6, ACVR1, KIT, ROCK1, TGFBR1, HDAC1, PIK3CB, SIRT2, DNMT1, PIK3CD, PIK3C2B, LYN, MDM4, BCL2L10, CCNE1, BCL2A1, SRC, CSF1R, ATR, FGFR4, CCND1, IKBKB, MAP2K1, MTOR, NQO2, IGF1R, FLT1, FLT3, LCK, HCK, MAPK11, SIRT1, FGFR1, GSK3A
Column: 41598_2018_37491_MOESM7_ESM.xlsx-S-targets_of_inhibitors_5µM
Caption: the z-scores obtained in our screen (Table S2) to yield hybrid gene-Δz-score lists (Table **S6**)  Table S6

Genes (54): MAP2K2, CDK1, CDK5R1, HDAC1, SIRT1, TGFBR1, HDAC6, MAP2K1, FGFR1, GSK3B, MAPK9, AURKA, ABL1, CDK9, CDK4, ACVR1B, MET, TYK2, PDGFRB, CDK2, EHMT2, BRAF, GSK3A, TP53, CCNT1, ACVR1C, MCL1, HDAC9, FLT3, BCL2L2, AURKC, KDR, BCL2A1, CCND3, CDK7, CDK6, BCL2, AURKB, HDAC3, CCNB1, ROCK1, MAPK14, CCNA2, CCNH, FLT4, ROCK2, RAF1, HDAC4, BCL2L1, CCND1, DNMT1, KIT, MDM2, TEK
Column: 41598_2018_37491_MOESM7_ESM.xlsx-G2M-targets_of_inhibitors_5µM
Caption: the z-scores obtained in our screen (Table S2) to yield hybrid gene-Δz-score lists (Table **S6**)  Table S6

Genes (88): MET, CCNH, HDAC3, CCNB1, FLT1, TYK2, AURKB, KDR, CDK7, MDM2, AKT3, SIRT1, MAPK14, TP53, ACVR1C, ROCK1, JAK3, JAK1, PIK3CB, CDK1, AURKA, PIK3CD, PLK3, TUBA4A, ABL1, ATM, ATR, ACVR1B, PDGFRA, PRKAA2, HDAC1, CDK3, KIT, CDK9, CSF1R, PDGFRB, CDK2, GSK3B, HDAC6, SGK1, MAP2K1, NTRK2, HCK, SRC, LCK, JAK2, CCND1, CCNT1, EGFR, AURKC, TOP1, PRKAB1, CREBBP, PIK3CA, IGF1R, PIK3CG, FLT3, ACVR1, FGFR1, RET, FGFR4, PIK3C2B, CDK6, MNAT1, CDK5R1, CCNA2, BMPR1A, TEK, MAP2K2, HDAC9, PRKAA1, HDAC4, TGFBR1, CCND3, CCNE1, MAPK9, CDK4, MTOR, AKT2, PRKDC, ROCK2, FLT4, AKT1, FGFR2, FGFR3, GSK3A, PSEN1, LYN
Column: 41598_2018_37491_MOESM7_ESM.xlsx-size_all_cells-targets_of_inhibitors_5µM
Caption: the z-scores obtained in our screen (Table S2) to yield hybrid gene-Δz-score lists (Table **S6**)  Table S6

Genes (15): LOX, SIRT1, ABL1, SIRT2, IKBKB, NQO2, EGFR, POLA1, GSK3B, PSMC5, HDAC1, SRC, GSK3A, KIT, POLD1
Column: 41598_2018_37491_MOESM7_ESM.xlsx-size_apoptotic_cells-targets_of_inhibitors_5µM
Caption: the z-scores obtained in our screen (Table S2) to yield hybrid gene-Δz-score lists (Table **S6**)  Table S6

Genes (79): PIK3CD, CCNA2, TOP1, MAPK14, JAK3, PRKDC, ABCG2, CCNT1, PRKAB1, SRC, FGFR3, CDK7, IGF1R, MDM2, CDK2, MAPK9, KDR, HCK, RET, FLT4, GSK3B, SMO, FLT3, CCNE1, NTRK2, MNAT1, CDK5R1, CCNB1, CDK3, ATM, KIT, PIK3CB, FGFR4, AURKA, ACVR1C, CCND1, CDK1, JAK2, MAP2K1, FGFR1, GSK3A, CSF1R, LYN, PRKAA2, FLT1, PIK3C2B, LCK, TGFBR1, PDGFRB, AURKB, ACVR1B, ROCK1, ATR, MET, CDK4, MTOR, CCNH, MAP2K2, ABCB1, TEK, FGFR2, PTCH1, CDK9, EGFR, ROCK2, PLK3, TYK2, APH1A, PIK3CG, SGK1, ABL1, PRKAA1, CCND3, TP53, AURKC, PDGFRA, JAK1, CDK6, PIK3CA
Column: 41598_2018_37491_MOESM7_ESM.xlsx-size_G1_cells-targets_of_inhibitors_5µM
Caption: the z-scores obtained in our screen (Table S2) to yield hybrid gene-Δz-score lists (Table **S6**)  Table S6

Genes (74): KDR, LCK, FLT1, CCNB1, SGK1, TP53, TGFBR1, PRKDC, CCNE1, ABCB1, MAP2K2, MET, JAK3, FGFR3, RET, AURKB, CCND3, CCND1, SRC, SMO, PIK3CD, ATR, AURKC, FGFR2, PIK3C2B, LYN, ABCG2, CDK2, IGF1R, PRKAA1, BMPR1A, CDK1, TEK, CDK3, MDM2, JAK2, FLT3, ACVR1, ABL1, CCNA2, PTCH1, ATM, GSK3B, PIK3CA, SIRT1, FGFR1, MNAT1, CCNH, TYK2, PLK3, MTOR, PIK3CG, CDK9, NTRK2, CDK6, CDK4, PDGFRB, MAPK14, CCNT1, JAK1, CDK7, KIT, EGFR, PIK3CB, FGFR4, ROCK2, PDGFRA, PRKAB1, ROCK1, CDK5R1, AURKA, MAPK9, MAP2K1, FLT4
Column: 41598_2018_37491_MOESM7_ESM.xlsx-size_S_cells-targets_of_inhibitors_5µM
Caption: the z-scores obtained in our screen (Table S2) to yield hybrid gene-Δz-score lists (Table **S6**)  Table S6

Genes (65): JAK2, CDK5R1, AURKA, PRKAA2, CDK2, PTCH1, CDK4, APP, ABCG2, PIK3CA, PLK3, NTRK2, MET, CDK6, CCNE1, ATR, MAPK14, MDM2, PRKAA1, CDK7, ATM, PIK3CB, RET, CDK9, CCNA2, MAPK9, APH1A, MTOR, PDGFRB, PIK3CD, ABL1, ACVR1C, HDAC1, ROCK2, AURKB, EGFR, MAPK11, CCND1, ACVR1B, TP53, MAP2K2, ROCK1, TOP1, CDK3, GSK3A, MNAT1, SMO, TGFBR1, CCNH, PIK3CG, PRKDC, MAP2K1, CCNT1, ABCB1, TEK, TYK2, CDK1, HDAC3, CCND3, KIT, AURKC, CCNB1, MDM4, GSK3B, SGK1
Column: 41598_2018_37491_MOESM7_ESM.xlsx-size_G2M_cells-targets_of_inhibitors_5µM
Caption: the z-scores obtained in our screen (Table S2) to yield hybrid gene-Δz-score lists (Table **S6**)  Table S6

Paper: PMC6374489
